Paper: PMC11363044
Gene lists read by software from the paper's tables and supplementary files (Rummagene). Names were converted to human gene symbols, whatever the organism studied; row order is not kept.

Column: sj-pdf-1-whe-10.1177_17455057241274898.pdf-1-S15
Genes (6): RPS16, RPS17, RPS18, RPS19, RPS20, RPS21
